Paper: PMC10122208
Gene lists read by software from the paper's tables and supplementary files (Rummagene). Names were converted to human gene symbols, whatever the organism studied; row order is not kept.

Column: 41467_2023_37470_MOESM1_ESM.pdf-4-Unnamed_15
Caption: with allergic asthma and healthy controls in vivo. Samples were collected two weeks before (d-**1**)  Supplementary Information
Genes (25): ADAR APOBEC3G BST2 CD40 CXCL9 DUOX2 IFI16 IFIT1 IFIT3 IFITM3 IKBKE IL6 IRF7 ISG20 NLRC5 OAS1 OASL PMAIP1 PML PSMB9 PTPRC RSAD2 SHFL TLR7 TLR8

Column: 41467_2023_37470_MOESM1_ESM.pdf-4-Unnamed_25
Caption: with allergic asthma and healthy controls in vivo. Samples were collected two weeks before (d-**1**)  Supplementary Information
Genes (22): ADAR APOBEC3G BST2 CXCL9 DUOX2 IFI16 IFIT1 IFIT5 IFITM3 IKBKE IL6 IRF7 ISG20 NLRC5 OASL PML PSMB9 PTPRC RSAD2 SAMHD1 TLR7 TLR8

Column: 41467_2023_37470_MOESM1_ESM.pdf-16-Unnamed_0
Caption: with allergic asthma and healthy controls in vivo. Samples were collected two weeks before (d-**1**)  Supplementary Information
Genes (61): ABCE1 ACTA2 APOBEC3C BANF1 BECN1 BNIP3 BNIP3L CCL4 CCT5 CD207 CD86 CDK6 CFL1 CHRM2 CHUK CXADR CXCR4 CYP1A1 DDX1 DDX21 DDX3X DHX36 DNAJC3 ELMOD2 FCN3 FGR GBP3 HSPB1 HYAL2 IFNAR1 IFNAR2 IFNGR2 IKBKB IL12B IL33 IL6 IRF3 IVNS1ABP KCNJ8 LYST MAPK11 MAPK14 MEF2C MICA POLR3F POLR3G PRKRA PSMA2 PTPRC RELA RNASEL SLFN11 SPACA3 TBK1 TLR8 TNF TPT1 TRIM56 UNC93B1 XCL1 YJU2B

Column: 41467_2023_37470_MOESM1_ESM.pdf-18-IFI44
Caption: with allergic asthma and healthy controls in vivo. Samples were collected two weeks before (d-**1**)  Supplementary Information
Genes (73): ABCC9 ADAR APOBEC3F APOBEC3G APOBEC3H BATF3 BNIP3 BNIP3L BST2 CCL19 CCL22 CCL8 CLU CXADR CXCL10 CXCL9 DCLK1 DDX60 DHX58 DUOX2 ENO1 F2RL1 FCN3 FOSL1 GBP3 GPAM HERC5 HYAL1 IFI16 IFIH1 IFIT1 IFIT2 IFIT3 IFIT5 IFITM2 IFITM3 IKBKE IL6 IRAK3 IRF1 IRF7 IRF9 ISG15 ISG20 LGALS9 LILRB1 MX1 MX2 NLRC5 OAS1 OAS2 OAS3 OASL PLSCR1 PMAIP1 PML PSMB9 PTPRC PYCARD RIGI RSAD2 SAMHD1 SERINC3 STAT1 STAT2 TICAM1 TLR3 TLR8 TRIM11 TRIM22 TRIM5 ZC3H12A ZNF175

Column: 41467_2023_37470_MOESM1_ESM.pdf-19-APOBEC3D
Caption: with allergic asthma and healthy controls in vivo. Samples were collected two weeks before (d-**1**)  Supplementary Information
Genes (15): AGBL4 ATG7 CD207 CD40 CD86 CDK6 ELMOD2 HMGA1 HNRNPUL1 IFNE IFNG IL33 MST1R PRF1 SRC

Column: 41467_2023_37470_MOESM1_ESM.pdf-26-Control_n_6
Caption: with allergic asthma and healthy controls in vivo. Samples were collected two weeks before (d-**1**)  Supplementary Information
Genes (20): CCL11 CCL3 CCL8 CXCL10 CXCL9 EGF FLT3LG IL15 IL17C IL18 IL6 IL7 MMP12 OPRL1 TGFA TNF TNFSF10 TNFSF12 TSLP VEGFA

Column: 41467_2023_37470_MOESM1_ESM.pdf-28-Asthma_n_7_pg_mL_mean_SEM
Caption: with allergic asthma and healthy controls in vivo. Samples were collected two weeks before (d-**1**)  Supplementary Information
Genes (17): CCL11 CCL3 CCL8 CXCL10 CXCL9 FLT3LG IL15 IL18 IL6 IL7 MMP12 OPRL1 TGFA TNF TNFSF10 TNFSF12 TSLP

Column: 41467_2023_37470_MOESM1_ESM.pdf-29-Unnamed_0
Caption: with allergic asthma and healthy controls in vivo. Samples were collected two weeks before (d-**1**)  Supplementary Information
Genes (7): CCL4 CCL7 CXCL11 EGF IL17C MMP1 VEGFA

Column: 41467_2023_37470_MOESM1_ESM.pdf-39-Unnamed_0
Caption: with allergic asthma and healthy controls in vivo. Samples were collected two weeks before (d-**1**)  Supplementary Information
Genes (10): CASP1 GSDMD ICAM1 IFIH1 IFNL1 IL18 IL1B NLRC5 RIGI TSLP

Column: 41467_2023_Article_37470.pdf-3-CASP1
Genes (11): AIM2 BIRC3 CASP4 CXCL1 IFNG IRAK3 IRF1 MAP3K8 MYD88 NLRC5 PYCARD

Column: 41467_2023_Article_37470.pdf-12-Unnamed_5
Genes (16): ABCC9 BST2 CXCL10 CXCL9 DUOX2 IFI44 IFI44L IFIT1 IFIT2 IFITM1 IFITM3 MX2 OAS1 OAS3 RIGI RSAD2
